Paper: PMC12621351
Gene lists read by software from the paper's tables and supplementary files (Rummagene). Names were converted to human gene symbols, whatever the organism studied; row order is not kept.

Column: IANN_57_2587326.nxml-Table_2-Enzyme
Genes (15): SIRT1 DPF2 TRIM33 HDAC1 SUCLG2 HDAC2 BRD4 EP300 SIRT3 SMARCA4 KAT2A HDAC3 KAT5 MLLT3 ACSS2
